Gene lists read by software from the paper's tables and supplementary files (Rummagene). Names were converted to human gene symbols, whatever the organism studied; row order is not kept.

Genes (13): CDKN1A, CDKN1C, CNTN4, HLA-DQB1, LDLR, LPA, MAP2K5, MIA3, PDZRN3, PSRC1, TFEB, WDR12, ZC3HC1
Column: 41065_2025_568_MOESM1_ESM.docx-2-Nearest_Gene_Region

Paper: PMC12465617
